Paper: PMC8223069
Source: Rummagene, which extracts columns of genes from supplementary tables. Genes are given as human symbols even where the study used another organism, and not in the table's order.

Column: Table4.xlsx-Sheet1-Unnamed_1
Caption: Pathway activity ranking  Click here for additional data file
Genes (31): NCOA2 PDK4 NCOA1 CDA SOCS3 MMP13 PPARGC1A MAOB ICAM1 ITGAL PPARG TLR2 ELOC SOD2 CREBBP CFH CAT CFB TIMP1 TYMP VHL CUL2 RBX1 SOD1 CD46 ITGB2 MMP9 C3 ELOB ESRRA CUL5

Column: Table1.xls-all-AAK1
Caption: GA targets from five databases  Click here for additional data file
Genes (1113): VAMP3 CD180 PTAFR C4orf46 UNC119 PLA2G5 MYRF ZAP70 SIM2 LTF CFD PLVAP BDH2 GH2 CFAP65 PEX12 SLC2A3 PDK4 CEP85 GSTT2B C2orf81 POP4 CORIN CCND3 GEMIN5 HSPA8 ISG20 HSD17B11 CD3D ARL5A GART PAH ARHGAP1 RDH8 REN NDUFC2 NCAM1 SLC7A6 IL2 LIPE MUC4 C19orf73 GH1 BBOX1 MMP8 KCNA4 CYP2C9 MYOM1 RBP4 KANK3 AFMID GSTP1 SPTBN1 PPARG SMAD7 NOS3 MRRF DPP4 CAMK2A RC3H1 ITGAL TGM1 HAGH PPP1R18 PTGFR DNAI4 NDUFAF7 NR4A3 HSD3B2 CYTL1 TTC19 SERPINB4 MMP2 PIK3C2A FGF17 CEACAM1 ZNF322 ARF4 METAP1 ARL15 IBA57 PTGER3 AKR1B1 CRISP1 LPIN2 BACE1 SLC14A1 UNC5C STK24 CXXC4 SYN3 SMPX KLHL41 C8B PCK1 ADRA2C FXYD7 GC MAP3K7 ADRB3 DLGAP2 COL19A1 SLC9A2 GLO1 F2RL1 RAB11A DLST LGALS7B IL7 CHIT1 PIEZO2 ACLY EMB P2RY10 AZGP1 PSG9 NUTM2D EPHB1 AKAP4 PKIA EEA1 ARL8A PSME2 PPM1B ESR1 SLC4A8 ICAM2 PTGS2 AR PNPO SYP LSS PIK3R1 SERPINA1 ICA1 KANK1 PPARA FGFR2 ADRB2 DUSP5 PRKCD MMP13 CUL1 DISP2 MMP7 NR3C2 IFT25 CD48 RNASE2 KIF27 RNASEL GLI1 RARG SCFD1 SETD9 BMP6 ADARB1 SGCD MAN1A1 AMDHD2 AKR1C1 LIPC HTR7 CASP3 SERPINA6 EIF3D PCP4 SLC25A4 PARP1 POSTN LTA4H SLC12A3 CLEC14A RFLNB ELL PTK2B NFX1 MBL2 PLAU SEC14L2 AHCY PLA2G2A DHFR NR1H2 CACNA1B HMGCR RAPGEF2 PPP2R5A RHOJ MYO7A ADH1B HBE1 PRAME RXRA PIK3AP1 SOBP ZNF391 ENPP4 AURKAIP1 TYW3 TIAL1 RORC DHRS13 DNMT1 MAOB NENF HLA-A PAPOLB TMPRSS9 S1PR1 PI15 GSK3A KLK2 ABO SPAG8 TBXAS1 PDZD11 ESF1 ASB4 RAB3C INPP5J PHF8 INTS15 CTSG C1R NEK10 ICAM1 BST1 PGF SLC6A4 MORC1 HGF GMPPA CFTR LARP4B SLC6A16 ZNF347 THY1 SLC39A5 CTSV YTHDF3 THADA CA12 DTYMK PLCL1 NLRP1 SIRT5 TRIM23 IGFBP6 PSAP STS ANG CDKN2D MMP12 CD46 RIN3 TLR2 DUSP6 TYMS AMD1 ETFRF1 KLHL9 CHRM5 CALB1 NIPSNAP3B SPRED2 HSD11B1L LIPG C9orf85 OPCML ADGRA1 SYK NR1H4 DDI1 PDZD2 MCM3AP EGFR TPD52L3 RSPH3 PPIL2 GLRA2 CCNT2 TRIM31 ACE HIPK3 TGFBR1 NOP16 THRB BIN1 HUWE1 SHBG CCR6 S1PR5 PAG1 RNF32 AMY2A AQP3 GALR2 SORD LTB4R DPYSL4 ATG2B TRIM2 TMEM220 INSL6 F10 ABI3BP GCNT2 APCS SENP8 TGFBR2 SIK2 OCM CACNG2 NMNAT1 SLC2A4 ITGA2B ZNF442 PPBP TLR9 TNNC1 MAP3K4 GASK1A EFHC2 FAM120A FNDC8 MTIF2 SGIP1 CACNB1 MAPK14 SAMD4A HNF4G CRYBA1 HOATZ PAK1IP1 CTSK PDYN MAPK12 BBLN NTRK2 THRAP3 AHSP MAPK1 ELL2 TSC2 PPARGC1A ACP3 ME2 CYP1A2 PWP1 CLDN8 GARIN6 SOCS3 IFT74 UBE2N GPER1 B3GAT3 VXN ACSM3 SP140 LSMEM1 COQ10A KIT MAP4K4 CBR4 CEACAM21 NPC1 MME COMP IL18R1 INTS13 COQ9 HPGD HTR5A GGPS1 MMRN1 KLF8 LONRF1 CASP1 LTAP1 TMEM154 CNTNAP4 R3HDML RRM1 KEAP1 DBX2 ACACB VIP PROP1 MAP1A ADH1C SDR16C5 AKR1C2 SBNO1 GNPDA2 CNR1 NPFFR1 ATP2C1 CCR9 RIT2 CMA1 CDX4 FGF1 GSC2 DRD1 PLG CA2 GJA1 ALB SYN1 TMOD3 MED16 MDM2 KRT7 PRKCA SLC15A1 PTPA SLC13A1 PTGER1 ZNF729 CCNA2 PDE4D ADAM12 ELAVL1 KIR3DL1 PRKAB1 CRABP2 DPEP1 PDE5A CABYR OR6A2 TRAPPC3 RAC1 NRAS DHODH ENAH TIMP3 LRRC4C ARSA PVALB PDPN CTSD ZCCHC4 TNFSF8 GATA3 PAX2 HDAC8 RNF40 ADAM22 UBE2E2 PNP CNN2 FABP3 NPY2R ARIH2 PGR CDC42 LCP1 CHIA CEP57L1 PNMA3 ZNF771 ADK MTERF3 DAPL1 MTMR12 SOD2 PECR PNPLA6 TTPA RASSF8 DRD2 RIMS1 ABHD8 MOAP1 TCF4 APOA2 TYMP SULT2A1 DOT1L PHC3 ZNF528 ZCCHC24 RORA CAT SIGLEC1 RAB40AL C1S REG1A DLX2 GLIPR1 MXRA8 EPB41L1 ADRA2B MIF DDX51 TMEM126B IGF1R LILRB2 SLC30A10 LILRA4 RGS5 HTR6 DNMT3B IL7R CBR3 GOLGA8B BCL2L1 GALK1 CREG1 MAPK10 EVI2A FGF18 WDR44 ZBTB16 PTPN1 ACOT7 ADGRB3 CR1 AQP4 BET1L BMP7 PTGER4 SERHL2 HOXA11 PPM1A BTRC RRP8 FABP5 TRA2A DHRSX EPSTI1 DST CCNT1 ACE2 AQP1 RAB5A POR KIF13A PRKG2 CACNA1E TPSB2 CENPM DHRS4L2 TP53TG5 MED24 CYP4A11 EIF2B1 HADH PRKDC RLN1 MRPL9 AHCTF1 AURKA GATA6 SCGN PDE3B RDH14 DNM1 ALAD GJA9 CRTAM HSD11B2 TKTL1 LDB2 ALDOA LRRN3 SGCG AFF2 HELQ IL4 PTPN11 DEFB104B SLC49A3 HSDL2 MAPK8 GOLGA7B MYOZ2 HSD17B13 ANKRD10 PNMT GCDH ESRRG COL13A1 FGFR1 HNMT CCR4 SLC35E3 PPIA KMT2A LAMC2 FOLH1 OR5P2 ARTN ZNF33B TMEM67 FGF10 FDX1 FCAR OR2J3 CYP17A1 PLAAT2 GHRH DACH1 FABP6 TRIM65 XCL1 CLCN2 CSF2RB GOLGA8G ZNF660 ADRA1A PRMT8 ITIH5 SERPINE2 VASN FABP4 APLP2 CA1 PTGER2 UBAP1 IMPDH2 MIEN1 MMP3 MDFI VPS53 FAM47E TLL2 ADGRG3 DGCR2 EMC2 TSC22D2 DNAH9 GIGYF1 PHAF1 PDPK1 PRND PDHB KLHL35 IMPA2 GAR1 HSD17B1 PPP5C RNASE3 CSNK1G2 CNTN5 STAT3 ZNF43 WAS PAX1 SLC30A6 CDK2 SORBS2 MAF RBM15 LMAN1 CPLX2 SLFN12 SQLE MTAP CDH22 SRC SCYL3 ZMYM1 TUBAL3 EPHX3 SIRT1 LAMP5 OMA1 AMY1B TXNDC17 MSLN AKR1C3 PSMD14 TP63 LRTM3 TOMM70 PCSK2 DHRS1 ADRA1D TLCD4 CASS4 CDC14B CCL24 MERTK CHD9 VWF ITIH2 F2 MFNG MFSD12 SELP BAG1 QPCT DHRS2 CYP11B1 NHLH1 CPB1 SEMA4D KCND3 PLCE1 ZNF746 RAG1 HYDIN RASL12 RDH13 GYPC RBM3 ZNF320 NPRL2 TPI1 NTF3 GBA1 JPH3 ZNF181 HSD17B14 UTP4 CXCR3 PRDX5 ST14 PLAAT3 BCHE PITPNA TTYH2 DCLK2 GLS NCS1 SPG21 RDH10 SLC2A5 EGFL6 FNTA ORC6 CHRM2 ATOX1 SNRPA DHRS12 GINS4 RTN4R CACNB2 CIMIP2A THPO LPCAT2 CHI3L2 KYAT1 BIVM LGALS2 FGFBP1 PATE1 SFTPB UCK2 FGF16 LDHB ADRB1 PAK2 CASP7 HOXA2 TSPAN8 HSF4 SUPT20H PRKCQ LZTR1 BAIAP3 SERPINB3 MNT CPNE4 CD22 ATP1A1 TRPC4 EPX STARD13 MMP9 HSP90AA1 SNN PIDD1 MRPS33 EMX1 ADH5 GLRA1 RNF207 RSBN1L MGAT4C CDA TMEM216 RAC2 EPHB4 MBLAC2 P2RX4 CYP2E1 IFT70A GATM PPID PRKCH FUS NOS2 GMPR CHEK1 LCN2 HDAC9 ZNF680 CDK7 ATP5F1E NOTCH3 FAM9B KCNJ10 ZMYM2 ZC3H15 HSD17B8 S1PR3 PLEKHB2 CD79A BTBD2 NNT BLVRB ARHGEF37 ADAMTS6 CDKL1 RAB18 PSPH CLEC2B APLP1 RDH11 PHF2 KIF5C CX3CL1 KIF2A FDFT1 FKBP1A MYCT1 ERF YWHAE MTHFD1 DDX41 PYGL SYCE2 DCK C14orf119 ALDH2 NOS1 UMPS CBR1 ZNF17 CFB GALE B3GLCT IKZF3 HPGDS COL16A1 NR1I3 ADAMTS17 SLC7A11 F7 PSMB5 ZBTB44 RAI2 MAPKAPK2 MS4A1 QTMAN PTGDR2 TRDMT1 B3GALT1 ATAD5 PRKACG STOM RUNX3 CDKN2A PCDHB4 SYCE1L ANXA5 CDHR5 VAC14 TREM1 ALDH7A1 CASP8 NOVA2 NFU1 PTPN22 SLC1A7 PTPRC SELE BLVRA PLK1 PDE6A HSDL1 GSTA1 CASR GDNF NDUFB7 AMIGO2 TREH SLC4A3 TGM3 HTR2A HUS1B PTGIR HACE1 INS MET CDH26 MPHOSPH8 LYZ TRAT1 TTR TAOK3 IDO1 SOX17 LY96 GAS1 AKAP8L RBMX CDH12 ATIC HCK NUP188 KCNA3 CYTH1 CDADC1 GBX1 SRR GRB2 DECR2 GPI SLC18A1 DHRS7C EMILIN2 NKX2-1 MAPK3 BMP2 ESR2 GFAP DDX11 OTC MAN2A2 PSMB8 ARF1 CLIP2 HSD11B1 CLEC1B ZBTB46 ATXN3L EPHX2 ACKR3 SIGLEC8 CLC RBMS3 PLA2G3 GSR SERPINB2 COL6A5 SLC34A1 ENO2 GCNT3 MAT1A DNAJC1 CTSS SULT2B1 LRTOMT ANK1 RMDN3 ZNF674 DDX6 CARF GSK3B THAP3 MTRR PDE4B MTO1 RDH12 PLA2R1 GPC5 FASLG ADGRE3 CNTNAP3 MAGI2 MPV17L RORB ARID4B AGXT PGLYRP1 PLPPR4 ZNF226 SLC38A4 HK1 DPF1 PDE4DIP DECR1 FAP DCBLD2 CD163 FCSK ROR2 KIF11 VIPR2 UBE2H DHRS4 C8G PPP2CB CCAR1 JAKMIP3 PLEKHB1 CARMIL2 DHRS7B ITK DZIP1 CLUL1 HTR1B RPL12 TNNI3 SP5 REG4 RETREG1 PRKCB POFUT1 BLTP1 DKK4 N4BP1 EPHA2 TATDN1 ATAD2 FN1 CCSAP PKN2 PDE4A PSTPIP1 DKK3 DRD3 IGF1 RSKR ADRA2A CRAT H1-5 CETN2 ZC3H11A GSTM1 DIS3L2 CFH KDR BACE2 YTHDF1 INSR HTR2B CSNK2A1 NADK MAPRE3 COX7B2 CYTH3 FARS2 HCRT COL14A1 HTR2C ITPR2 APBA2 CHRDL1 CYP2C8 MTMR6 TNFAIP6 TNK2 SLC9B1 JAM2 PTGDR BRSK2 HMX1 NPFF DMTF1 CASP6 METAP2 PLXNA1 DHRS3 CELA3A SLC11A2 WDR37 DNAJC15 FABP7 DCAF10 CES1 DAPK1 ABCA2 S1PR4 CCR2 ICOS RPS12 SPTLC3 IL36R VENTX FURIN UGT8 THRA SERTM1 AKIRIN1 CTSB JUN PPP1R2 PPCDC SYNE2 OBSL1 BSN MRPL53 SIGLEC6 NPHS1 FKRP TMEM212 NR3C1 PLEKHA4 GPR65 ITGBL1 CYP2D6 CCDC191 NHLH2 IMPDH1 BCAT2 ATP11A OAT UPK1B

Column: Table1.xls-GSE_85871-SUPT20H
Caption: GA targets from five databases  Click here for additional data file
Genes (361): PTK2B CACNG2 SLC4A3 HOXA11 CSF2RB DCLK2 NOTCH3 GFAP SIGLEC6 BTRC EPHX3 CLEC2B MBL2 INS SPTLC3 CYTH3 SLC6A4 ITGA2B DLGAP2 PRND PDE4B PPARGC1A APLP1 MED24 BSN GAS1 NUP188 COL19A1 SLC11A2 HSD3B2 EMILIN2 MYRF SLC13A1 UPK1B GMPR ARTN CDKL1 RAPGEF2 CFH HTR7 ADAM22 CORIN BBOX1 SERPINB4 PAX2 LARP4B TPSB2 PSTPIP1 KLHL41 HUWE1 CEACAM1 KLHL35 TGM1 LMAN1 RPS12 GHRH ZC3H15 PLA2G3 GH1 TSC2 ACACB CYP4A11 ITGBL1 SLFN12 THAP3 PDK4 CDX4 PAK2 SNN RIT2 IGF1 JPH3 ZCCHC4 SIK2 ADGRG3 C8B TKTL1 KCNJ10 GCNT3 RAG1 MAF PHAF1 ZNF771 MYOM1 PNMA3 KLK2 MYOZ2 SLC34A1 BMP6 PIDD1 FN1 CD79A SFTPB EPB41L1 CCR4 COL13A1 ICOS RAB40AL AQP4 SLC49A3 OBSL1 FKRP SLC35E3 NPFF EPX CDC14B BIN1 IBA57 INSL6 SLC18A1 CCR2 PDYN PDPN HMX1 IL7 TRIM31 B3GALT1 CCNT2 SLC9A2 HGF GALR2 CHIA FGFBP1 CD180 PHC3 SOCS3 COL14A1 MAT1A CDKN2D BLVRA FGF16 TP53TG5 PTGDR2 MYO7A SLC2A5 THPO DDX11 SLC1A7 CASS4 PLA2R1 SERPINB2 RASSF8 BBLN TREH MSLN ABCA2 AGXT GLIPR1 KRT7 PRKDC NOVA2 F2 SYP PDE6A NENF ADAM12 ITIH5 MGAT4C MAPRE3 CXXC4 C19orf73 CYTH1 CHRM2 CLIP2 ICAM1 CDHR5 MORC1 PSMB8 SLC7A11 CACNB1 GPR65 SLC30A6 CX3CL1 IKZF3 ROR2 JAM2 PLCE1 NPRL2 AAK1 ITIH2 FASLG FXYD7 SAMD4A NR4A3 TSPAN8 CNTN5 MAGI2 CLUL1 DST ADGRE3 RUNX3 SGCD PDZD2 TNFSF8 DKK3 NFX1 FGF17 SCGN HOXA2 VENTX ANK1 ADGRB3 CYTL1 HTR5A HNMT POSTN GCNT2 ADRB3 SLC38A4 CYP2D6 CEACAM21 PSG9 ITPR2 EPHB1 NKX2-1 SP140 NADK CHI3L2 AHSP CACNB2 CAMK2A ZNF391 CNR1 CDADC1 SORBS2 DZIP1 CYP11B1 VIP SPRED2 HCRT S1PR1 SPTBN1 CFTR CLDN8 NHLH2 LRRN3 GBX1 CR1 DLX2 CDH12 TP63 SIGLEC8 PRMT8 CPLX2 S1PR4 UGT8 FURIN MFNG RGS5 THY1 TRAT1 CALB1 TNFAIP6 DNM1 DGCR2 PGLYRP1 SLC2A3 GYPC COMP BAIAP3 MAP1A MMRN1 NLRP1 PI15 P2RY10 AFF2 CRISP1 UNC5C XCL1 CYP2E1 MERTK LAMC2 SYN1 PDE4A IL7R NTF3 DACH1 PLVAP PHF8 DKK4 VIPR2 UNC119 GH2 ZNF674 AKAP8L SLC30A10 ADARB1 SLC2A4 FAM120A LILRA4 ADAMTS6 SLC14A1 EGFL6 KCNA4 PLA2G5 PPP1R2 KCND3 PRKACG CRYBA1 LIPE TUBAL3 FGF18 HTR2B INTS15 SIGLEC1 HSF4 NPY2R NHLH1 AKAP4 KANK3 TIAL1 APLP2 DPYSL4 ZBTB16 RAI2 NPFFR1 LAMP5 PHF2 TRPC4 PLEKHB1 IL18R1 SERHL2 ACSM3 SLC6A16 SERPINB3 LILRB2 SLC12A3 MS4A1 CCR9 PTGER1 PRKCQ OPCML BRSK2 STK24 PCSK2 SYCE1L VWF AQP1 DNAI4 MXRA8 PAPOLB FARS2 SIM2 SOX17 HBE1 CXCR3 PTGS2 ELL2 CD163 VPS53 DPF1 OR2J3 EMX1 CCR6 RRP8 NTRK2 MED16 CEP85 IL36R LDB2 CFB

Column: Table1.xls-GSE_67504-CNN2
Caption: GA targets from five databases  Click here for additional data file
Genes (383): VAMP3 PGF TLCD4 IGFBP6 YTHDF1 SLC25A4 IFT25 GINS4 AURKAIP1 DEFB104B CABYR CHRDL1 SPG21 OCM PLEKHA4 RAB3C TYW3 MAP4K4 PNPLA6 SIRT5 CD48 GLIPR1 TTC19 ARIH2 CACNA1B ZNF660 PDZD11 MYCT1 YWHAE H1-5 MAP3K4 PATE1 NDUFAF7 CNTNAP4 CCND3 PPP1R18 ZNF226 PROP1 SERTM1 PCDHB4 ASB4 SOBP ZNF442 MOAP1 CYP1A2 TRA2A DMTF1 CEP57L1 RAB18 RMDN3 TMEM154 SLC7A6 DCAF10 REN GATA6 RIN3 ATP2C1 QTMAN CD3D ZNF680 NIPSNAP3B ARL15 MTO1 SGIP1 ZBTB46 AMIGO2 CD46 UBE2N ZNF43 CASP8 TMEM212 CCDC191 ALDH7A1 MAPK3 LPCAT2 LY96 RHOJ GOLGA8B RETREG1 DNAH9 SP5 LONRF1 PEX12 KIF13A ERF COL6A5 RBM15 PLXNA1 MAP3K7 GOLGA8G FDX1 FCSK LRRC4C ADGRG3 LRTM3 PIK3C2A ARID4B ENAH PIK3AP1 APBA2 IL4 CNTNAP3 GASK1A MFSD12 TMPRSS9 MPHOSPH8 ELAVL1 REG4 RORB RSPH3 DBX2 FGFR1 TRIM65 LTAP1 DNAJC15 WDR37 TMOD3 PVALB RBMX ZNF746 SBNO1 SYCE2 CLCN2 MRPL9 MED24 MNT TMEM126B RLN1 CETN2 EMB COQ9 PLA2G5 CCSAP TCF4 NFU1 KANK1 COQ10A CRABP2 ZCCHC24 KLHL9 INPP5J WDR44 ZNF729 BTBD2 TIMP3 LSMEM1 TNNI3 ACOT7 EIF3D SCYL3 CPNE4 GATA3 CHRM5 UTP4 ICA1 RBMS3 MIEN1 RNF40 CELA3A DCBLD2 TRAT1 FGF10 PAG1 CEACAM21 STARD13 VASN TXNDC17 LRTOMT AMDHD2 COL16A1 GAR1 CFAP65 EMC2 CUL1 COX7B2 SLC18A1 RC3H1 ZNF181 PPIL2 ATAD2 TMEM216 PLPPR4 NCAM1 NOP16 TSC22D2 TRIM2 GIGYF1 PPID GARIN6 PAK1IP1 GOLGA7B CRTAM UBE2E2 RNF207 ZBTB44 SLC39A5 RFLNB NUTM2D HIPK3 ATAD5 ENPP4 TAOK3 DDX51 HUS1B CACNA1E PIEZO2 RNF32 CIMIP2A TOMM70 ZNF17 FUS OR5P2 SCFD1 THADA TPD52L3 ATG2B GPC5 ETFRF1 MUC4 ELL PLCL1 ABI3BP CENPM HSDL1 SPAG8 VXN FAM9B KMT2A SERPINE2 PPBP RPL12 AFMID UBE2H HELQ DAPL1 PIK3R1 MCM3AP TRIM23 ATXN3L CLEC14A MRPL53 HOATZ SETD9 R3HDML CLEC1B MPV17L TMEM67 SYNE2 TMEM220 NRAS B3GLCT PKN2 VAC14 ZNF322 PRAME ZNF33B CREG1 INTS13 SLC15A1 KIR3DL1 GSC2 OR6A2 IFT74 PLEKHB2 CARF FNDC8 AKIRIN1 BIVM ZMYM2 BET1L FDFT1 MRPS33 SLC30A6 FAM47E GMPPA MTMR12 PDE4DIP C4orf46 ABHD8 STOM CDH26 MBLAC2 CFTR DISP2 ESF1 AHCTF1 THRAP3 MAN1A1 DDI1 RSBN1L RBM3 ANKRD10 TTYH2 ATP11A LZTR1 PSMD14 MTMR6 NDUFC2 NEK10 OMA1 SLC9B1 EPSTI1 POFUT1 DDX41 ADGRA1 MAGI2 ADRA1A HDAC9 MRRF DIS3L2 TRDMT1 NPHS1 ZMYM1 PPP2CB NDUFB7 EIF2B1 LCP1 IFT70A MTIF2 YTHDF3 RIMS1 PSMB5 SMAD7 ARHGEF37 ZNF528 ZNF320 SEMA4D SLC4A8 UBAP1 MDFI SYN3 DKK4 SENP8 CHD9 GEMIN5 ATP5F1E PWP1 PRKG2 GGPS1 PSME2 AQP3 C14orf119 PLAAT3 DLST KIF2A MTERF3 C9orf85 ACKR3 CARMIL2 KIF27 P2RX4 KLF8 PRKAB1 SGCG HPGD CCAR1 TLL2 EFHC2 EVI2A PAX1 DNAJC1 CDKN2A GDNF ARL8A HACE1 LPIN2 NPC1 ORC6 MAN2A2 RSKR TATDN1 PLAAT2 ZC3H11A CDH22 ZNF347 POP4 DUSP5 N4BP1 JAKMIP3 SMPX HYDIN BLTP1 RASL12

Column: Table1.xls-PharmMapper-BMP2
Caption: GA targets from five databases  Click here for additional data file
Genes (279): BACE1 CCNT1 ANG GSTA1 GART BCHE PGF PPIA DHFR RTN4R ADH1C GLO1 SHBG DPP4 OAT THRA GSTT2B CDA APCS MET PPARA FGFR2 ABO CDC42 PPCDC DCK F2 PSPH BMP7 FCAR IMPDH2 BLVRB ALB AHCY GPI ITK REG1A MMP2 GATM ST14 BAG1 SERPINA1 HMGCR REN ESR1 EGFR DTYMK NR1I3 FABP7 HSD17B1 NR3C2 ARSA MTHFD1 WAS CHIT1 TNK2 LCN2 BST1 AKR1B1 ALDOA CTSK MDM2 DAPK1 MMP8 PDE5A PLEKHA4 AKR1C1 MMP3 HPGDS CTSG AKR1C2 MAPK1 PYGL F7 RNASEL CTSV ACE CA2 CAT CCL24 LDHB MAPK8 CA12 AZGP1 PCP4 SULT2A1 LSS SYK EPHX2 PLAU PNMT TTPA ARL5A PLA2G2A CLC TGFBR1 PGR PTPN1 AGXT EPHB4 HCK AURKA UMPS SELE FKBP1A CCNA2 CES1 TYMP MMP13 TPSB2 FGF1 CASP7 ATIC GRB2 ACP3 SRC ME2 METAP2 CTSS ANXA5 RBP4 QPCT ALAD C1R GSR CRAT CMA1 ISG20 TTR PSAP NCS1 CTSD PCK1 HNF4G SOD2 GNPDA2 RAB11A TREM1 PLG HDAC8 HSPA8 MMP7 HSD17B11 SELP CFD PTPN11 PITPNA ACE2 PLK1 HK1 IMPDH1 PAH FABP4 FNTA C1S KYAT1 GC HADH CYP2C9 ARF1 SORD OTC EPHA2 GSTP1 ALDH2 PRDX5 ARHGAP1 RARG AMY2A MME NMNAT1 PARP1 FGFR1 EEA1 TYMS RXRA FOLH1 PDE3B SEC14L2 ATOX1 NR1H4 ADH1B C8G SULT2B1 BCAT2 DHODH AR KIF11 GALK1 SNRPA TNNC1 HAGH IMPA2 GBA1 MAPKAPK2 RAC1 ICAM2 RAB5A MIF TGM3 IL2 RAC2 ADAMTS17 DPEP1 CSNK1G2 CYP2C8 IGF1R CDK2 CPB1 AKR1C3 THRB NR1H2 TRAPPC3 LTF KIT NOS3 RNASE3 ESR2 FABP6 STS GSK3B PNPO MAOB TPI1 MTAP PDE4D GALE ARF4 INSR PPARG HSD11B1 UCK2 RNASE2 HSP90AA1 GCDH NNT FAP GSTM1 FABP5 LTA4H PNP CSNK2A1 PKIA PDE4B ADH5 PPP5C MAPK12 APOA2 CTSB CA1 B3GAT3 F10 DDX6 CDK7 ESRRG MAPK14 AMY1B METAP1 LGALS7B CBR1 CRABP2 CASP3 PDHB KDR ADK MAPK10 LYZ RORA TGFBR2 MMP12 PDPK1 LGALS2 CHEK1 FABP3 AMD1 KIF5C ITGAL SRR DUSP6

Column: Table1.xls-STITCH-HSD11B1
Caption: GA targets from five databases  Click here for additional data file
Genes (48): DHRS2 RDH11 POR GPER1 MTRR RDH10 DHRS13 DHRS1 SRC DHRS4L2 CBR3 BDH2 ENO2 DHRS4 DHRS7B DHRSX RDH8 PPARGC1A HSD11B1L HSD17B13 C2orf81 GSK3A CBR4 DHRS7C HSDL2 GJA9 HPGD HSD11B2 RDH13 DHRS12 DECR1 DECR2 DHRS3 PECR CBR1 GSK3B HSD17B11 TLR2 GJA1 HSD17B14 NOS3 RDH14 HSD17B1 RDH12 SDR16C5 NOS1 HSD17B8 NOS2

Column: Table1.xls-Swiss-HSD11B2
Caption: GA targets from five databases  Click here for additional data file
Genes (96): PPM1A HSD11B1 F2RL1 CASP7 S1PR1 PTPRC MMP12 PTGS2 KEAP1 PTGDR DOT1L NR3C1 TLR9 PRKCQ IL2 GRB2 LTB4R ADRA1A PPM1B ACLY SERPINA6 JUN LIPG ADRA2A GLRA1 BCL2L1 SIRT1 PPP2R5A PTGER4 DNMT1 LTA4H CD22 ADRB2 ADRA2C DRD1 LIPC TYMS CASP1 HLA-A PTGER3 CASP8 GLS PRKCB CASP6 DRD3 HTR2C PTGIR PTAFR PRKCH PTGFR DRD2 PRKCA RRM1 CYP17A1 DNMT3B ADRB1 ADRA2B HTR1B BACE2 RORC METAP2 PTPN22 CYP2D6 GLI1 TBXAS1 HTR6 STAT3 F2 MMP2 ACE PRKCD HTR2B AR GLO1 SRC PTPA ADRA1D CASP3 CASR HTR2A ZAP70 PTGER2 FDFT1 GART IDO1 KCNA3 PTGER1 GLRA2 SQLE FGF1 S1PR3 S1PR5 ADRB3 MMP9 ATP1A1 PTPN1

Column: Table6.xlsx-Sheet1-Gene
Caption: Gene annotation of common targets  Click here for additional data file
Genes (5): SOD2 ICAM1 PDK4 CFB SOCS3
